Paper: PMC3556377
Gene lists read by software from the paper's tables and supplementary files (Rummagene). Names were converted to human gene symbols, whatever the organism studied; row order is not kept.

Column: v1.xml-TABLE_I-Markers_1
Genes (5): AFP, HOXA5, KRTAP3-2, MYH6, PDX1

Column: v1.xml-TABLE_III-Gene
Genes (6): B3GALT6, B3GAT3, B4GALT7, EXTL2, XYLT1, XYLT2

Column: v1.xml-TABLE_III-Gene_1
Genes (6): CSGALNACT1, CSGALNACT2, EXT1, EXT2, EXTL1, EXTL3

Column: v1.xml-TABLE_IV-Gene
Genes (5): GLCE, NDST1, NDST2, NDST3, NDST4

Column: v1.xml-TABLE_IV-Gene_1
Genes (5): HS2ST1, HS3ST1, HS6ST1, HS6ST2, HS6ST3
